Paper: PMC6026020
Source: Rummagene, which extracts columns of genes from supplementary tables. Genes are given as human symbols even where the study used another organism, and not in the table's order.

Column: ENEURO.0164-18.2018.nxml--Gene
Caption: analyses. Further, unlike commercial antibodies, PCR primer probes can distinguish between GRM2 and GRM3. **Table 3**  Age effects on gene expression in the PrL and the IL (untransformed normalized RNA values)GRM1GRM5GRM2GRM3GRM4GRM7GRM8
Genes (7): GRM3, GRM4, GRM2, GRM5, GRM8, GRM7, GRM1
